Paper: PMC10766199
Source: Rummagene, which extracts columns of genes from supplementary tables. Genes are given as human symbols even where the study used another organism, and not in the table's order.

Column: MOL2-18-216-s002.docx-0-Gene
Caption: to normalize the expression of target genes. The primer sequences are given in Table **S1**  Table S1. List of Primer Sequences  Click here for additional data file
Genes (40): ANXA1, B2M, CCL22, CCNA1, CCNA2, CCNE1, CCNE2, CD274, CDC25A, CEACAM1, CEACAM5, COL4A3, CSF1, CXCL1, CXCL11, CXCL12, CXCL2, CXCL8, DNMT1, E2F1, E2F2, GDF15, HLA-A, HLA-B, HLA-C, HLA-E, HLA-F, IL11, IL15, IL6, MICB, MMRN2, PCNA, PVR, TIMP1, TIMP2, VEGFA, VEGFB, VEGFC, VEGFD
